Source: Rummagene, which extracts columns of genes from supplementary tables. Genes are given as human symbols even where the study used another organism, and not in the table's order.

Genes (5): PAPPA, PRG2, PSG9, PZP, THBS1
Column: fimmu-16-1621168.nxml-Table_4-Gene_Symbol

Genes (25): ADAM12, ADGRG6, BMP1, CD59, CDH5, EGFR, F13A1, FBLN1, FN1, IGFBP1, IGFBP3, PAPPA, PRG2, PSG1, PSG11, PSG2, PSG3, PSG4, PSG5, PSG6, PSG7, PSG8, PSG9, TIMP2, TUSC3
Column: Table1.xlsx-Sheet1-PPE_Genes

Genes (56): ADAM12, ANGPTL3, APOC2, APOC3, APOC4, APP, CCL14, CFD, COMP, CST3, CTSS, DPP4, ECM1, EIF5, FN1, FUCA1, GXYLT1, IGFBP2, ISM2, KIT, KPRP, KRT16, KRT17, KRT80, LPA, LTF, LYPD3, NOTUM, PAPPA, PCOLCE, PCYOX1, PEBP4, PF4, PF4V1, PFN1, PI16, PPBP, PPIC, PRG2, PSG1, PSG11, PSG2, PSG3, PSG4, PSG7, PSG9, PZP, RNH1, SAA1, SOD3, TFRC, THBS1, TPM4, TRHDE, UMOD, VWF
Column: Table2.xlsx-Control_GW9-13vsGW6-9-Genes

Genes (43): AFP, AGT, BLVRB, BOP1, C4BPA, C4BPB, CA3, CGA, CRP, DCD, H4C1, HBA1, HBB, HBD, HBG1, HPR, ISM2, KRT16, KRT17, LAMB1, LYPD3, NOTUM, PAPPA, PF4, PF4V1, PKM, PRAP1, PRG2, PSG1, PSG11, PSG2, PSG4, PSG5, PSG7, PSG8, PSG9, PZP, SFN, SHBG, SOD3, TPM3, TPM4, VWF
Column: Table2.xlsx-RPLvsControl_GW6-13-Genes

Genes (27): APCS, APOC4, BOP1, C4BPA, C4BPB, CGA, DCD, HPR, JCHAIN, KPRP, KRT16, LAMB1, LYPD3, PAEP, PRAP1, PRG2, PSG1, PSG11, PSG2, PSG4, PSG8, PSG9, SFN, SHBG, SOD3, TFRC, TYW5
Column: Table2.xlsx-RPLvsControl_GW6-9-Genes

Genes (85): ACTA2, ADA2, ADAM12, AFP, AGT, ALAD, ANGPTL3, APOF, APP, BLVRB, BPGM, C4BPA, CA1, CA3, CAT, CCL14, CGA, CRP, DBH, ECM1, F11, FCGR3B, FETUB, FLG, FSTL1, FUCA1, GP5, H4C1, HBA1, HBB, HBD, HPR, HRNR, ISM2, KPRP, KRT1, KRT10, KRT14, KRT16, KRT17, KRT2, KRT5, KRT6A, KRT6B, KRT9, LBP, LGALS3BP, LILRA3, LNPEP, LPA, LRG1, LTBP1, LTF, LYPD3, MAN2A1, MMP9, NOTUM, PAPPA, PF4, PF4V1, PKM, PPBP, PPIA, PRDX2, PRDX6, PRG2, PROZ, PRXL2B, PSG1, PSG11, PSG2, PSG3, PSG4, PSG9, PZP, RNH1, RTN4RL2, S100A6, SHBG, SPARC, TFPI, THBS1, TPM4, TRHDE, VWF
Column: Table2.xlsx-RPLvsControl_GW9-13-Genes

Genes (13): C4BPA, CGA, HPR, KPRP, KRT16, LYPD3, PRG2, PSG1, PSG11, PSG2, PSG4, PSG9, SHBG
Column: Table2.xlsx-comparisons-Unnamed_1

Genes (14): APCS, APOC4, BOP1, C4BPB, DCD, JCHAIN, LAMB1, PAEP, PRAP1, PSG8, SFN, SOD3, TFRC, TYW5
Column: Table2.xlsx-comparisons-Unnamed_7

Genes (72): ACTA2, ADA2, ADAM12, AFP, AGT, ALAD, ANGPTL3, APOF, APP, BLVRB, BPGM, CA1, CA3, CAT, CCL14, CRP, DBH, ECM1, F11, FCGR3B, FETUB, FLG, FSTL1, FUCA1, GP5, H4C1, HBA1, HBB, HBD, HRNR, ISM2, KRT1, KRT10, KRT14, KRT17, KRT2, KRT5, KRT6A, KRT6B, KRT9, LBP, LGALS3BP, LILRA3, LNPEP, LPA, LRG1, LTBP1, LTF, MAN2A1, MMP9, NOTUM, PAPPA, PF4, PF4V1, PKM, PPBP, PPIA, PRDX2, PRDX6, PROZ, PRXL2B, PSG3, PZP, RNH1, RTN4RL2, S100A6, SPARC, TFPI, THBS1, TPM4, TRHDE, VWF
Column: Table2.xlsx-comparisons-Unnamed_13

Paper: PMC12422913
